Paper: PMC6969427 (part 1 of 5)
Source: Rummagene, which extracts columns of genes from supplementary tables. Genes are given as human symbols even where the study used another organism, and not in the table's order.

Column: 10020_2019_135_MOESM1_ESM.xlsx-Asthma-COPD-Shared_DEGs
Caption: (DIPs) to assess disease-disease expression similarity. The results of the three pairwise comparisons revealed 6**1**  Additional file 1. The list of DIPs and shared DEGs among three diseases
Genes (586): AKAP9, CLEC4G, CCL13, ZNF211, DZIP3, SLC9D1, BICDL2, STK38, VSIG10, TUBA3D, CFAP70, DHFR, FAM216B, CARD16, DBF4B, ANKRD54, EPB41L4B, RASSF10, LGALS9, TARBP1, HPGDS, SEC14L4, AKR1C1, DRC11, RORC, CAPN13, SMARCA2, H3C10, NDRG4, MAPK10, SETD6, HSP90AA1, RBM15B, MDH1B, SAMD4A, GIMAP6, FCRL1, SEC16A, STOML3, DMTF1, PXN, KLHDC10, SPATA13, CNTN3, SPDL1, TNRC18, ATF3, TRPV6, KANK3, RBM20, PLXNB1, RC3H2, BCAS1, RAB3IL1, BBOF1, TECPR1, PPP1R9A, TREM2, UBXN10, ENKUR, ODAD2, CFAP92, TEKT3, H3C7, PTGDR2, TMEM255B, KCNRG, DKK3, HIP1R, NBPF14, LMCD1, ZDHHC11, TINAGL1, MICAL3, CD1A, DLEC1, LST1, NUS1, TSPAN6, ANKFN1, MLF1, ROBO2, MPP7, HMGA2, C21orf58, AKAP11, CBS, CCDC170, SPACA5, CCSAP, A1BG, HNF1A, TEX26, PGD, EVA1C, SYNPO2, CDK20, ICOSLG, SPATA33, GOLGA6L10, APBB2, GRAMD2B, NME7, FAM171A1, BBC3, DOCK9, RPH3AL, LAMC3, CETN2, CSGALNACT1, ADGRB2, ZCCHC14, LRRFIP1, RFX2, CLN8, EXPH5, PTCRA, ACSBG1, RNF180, NEDD4L, DRC3, RIPOR3, GJB7, ATP13A4, BTAF1, CCDC180, FLNB, VTCN1, RIPOR2, BMS1, SYTL3, TSNAXIP1, ZKSCAN1, FAM131C, SMO, SIX4, NCBP2, ZFYVE9, SLC7A8, ABCC3, CWH43, MYH7B, PACRG, GOLGB1, NKAPD1, PIK3R5, PPIL6, CEP126, ANKUB1, PILRB, TOB2, LCE1A, MINDY4, RTBDN, BCL2L11, SORBS2, VWA7, DYNC2H1, PLCB2, FGF2, IRS1, ABI2, TRMT9B, BRWD1, CFAP74, CHIT1, SPEF2, STRBP, MCUB, CFAP43, ARHGAP44, SPAG6, HBD, TMEM64, FAM81B, RS1, SEC14L3, OR2H1, HCN4, CFAP100, ZFP30, TCAF1, MTHFD1L, LRRIQ1, ARMH3, KDELR2, XKRX, ARL13B, RFX3, C7orf57, CLIP4, CIRBP, INTU, LFNG, C11orf52, PRR29, LNX2, DRC2, LDLRAD4, MUC4, HK2, TTYH3, SLC35E2B, ZNF19, STK33, EFHC1, SEMA6B, RIBC1, IQCK, C11orf16, ARHGEF28, TIE1, SEMA3C, NLN, SPAG17, CFAP91, MYCBPAP, MAMLD1, MIPOL1, NTRK3, AGPS, SYNDIG1, DEF6, FRYL, CCR10, MAGT1, KIAA1671, RSPH1, FGF7, CGN, ZNF365, LXN, HOXA6, CD55, CAPS2, KRT7, MUC2, SHROOM3, SPAG8, FOXP2, ZSCAN31, FAM89A, ABCA13, BCL7B, TEKT1, SLC6A8, CFAP44, BNIPL, KIF19, NPHP1, CA6, PPFIBP1, TNS1, KIAA0319, AMER3, DNER, FAM133B, CLEC7A, U2SURP, OLFML2A, CHST9, AIF1L, RERG, ITIH5, CT47A11, ABCD3, OXT, PDE7A, TMEM44, MAGED2, UNC119B, DNAH7, PZP, CFAP107, CFAP251, ZNF254, RMND5A, ZNG1E, H3C4, BFSP1, ALG11, DNAH5, ZNF396, ANKK1, TTC14, MAN1A2, VSNL1, AK4, GM2A, SLC23A1, CDX1, CYP2F1, AGAP2, HNMT, CEACAM4, TTC29, EFHC2, PCDHB10, ANXA2, NAXD, SLC12A2, CCDC24, TTLL7, CHGA, GRAMD2A, CCDC17, CNTNAP3, RAB32, TRIM7, ZNF436, CCDC74B, ENPP5, IFT80, APOC2, OSBPL3, IQCH, SLC27A2, PABPC4L, AXIN2, XRN2, SUN1, KRTAP1-3, CFAP45, RAB36, ADAM11, GJB3, NCALD, CFAP96, DRC1, RHBDL1, AGBL2, KCTD1, KRT18, ZNF404, ABCC1, DNAAF10, KLHDC9, SPSB4, ANKRD36, SUFU, ZNF329, DNAJC5B, SNTN, VMA21, CD1B, ATR, LCE1C, ELL3, ARMC2, PPP1R36, ST6GALNAC3, FOXA2, ZBBX, HMG20B, GOLM1, HS3ST4, GALNT18, CDS1, CYP4X1, C6, BHLHE41, CLC, SLC31A1, MOK, FYB2, DZANK1, CCDC191, FBXO36, DNAJA4, ZNF23, PLXNA2, FOXA1, FOXQ1, NBPF3, CLIP2, EMP2, MDGA1, FILIP1, WDR19, LILRB3, SLC22A4, PMS1, CYP4F12, FKBP1A, ALK, NCOR1, CNGA4, EZR, DRC4, ALS2CL, OTULINL, RAPH1, CLU, LDLRAD1, SORCS2, TMEM129, CFAP184, GAPVD1, CEP95, TUBB3, CCDC148, GGT7, SMARCA5, ERLN, GPSM2, BCLAF3, A4GALT, CIMIP2B, AK8, MCTP1, LRRC37A3, ELN, RSPH4A, ARMC3, MICB, BTBD3, SLC44A4, CYP2B6, BIN2, CYB561, NRG1, HRH3, MRPL2, C22orf23, CORO2B, NEK11, ALOX15, CARMIL2, EFHB, MID1, CFAP157, BCO2, ULK4, ECT2L, CCDC146, WDR97, ZNF771, GSTA2, EMCN, CCR3, CLBA1, PCP4, CPT1A, ZNF214, RABL2A, NPB, CD2AP, FOXL1, FHOD3, MAP9, CMTM1, SERTM1, LY96, KLC3, USP43, EN2, PHLDA3, PROM1, DENND2A, HIGD1A, EML1, HOXD1, FANK1, TREML1, CCDC181, NME9, WWP2, IGF2, CRACDL, RETREG1, DSEL, LTBP1, DNALI1, ZMAT1, L3MBTL1, MITF, ANO1, SUSD4, ERICH3, SLC22A23, ARHGAP32, KDR, DRC9, CCDC88A, KIF26A, GPSM1, CYP2J2, LY9, VNN1, MORN1, RECQL, FKBP10, UBE2Z, GIGYF2, OSBPL6, SORD, TMEM232, DNAH11, ZGRF1, BCLAF1, DDAH1, ZNF540, MPPE1, TTC16, KCNMA1, CHRDL2, ZNF480, CC2D2A, FUCA1, PTH2, CFAP119, ZNRF3, DMKN, SRGAP3, PDE6G, ARHGAP20, CDA, DNAH6, ALG1, TSGA10, PARP4, BTN2A1, TRIM2, ANK3, CDH13, CFAP57, CFLAR, FBXL13, ARHGEF4, ZFAND5, TTC21A, CDH22, RHOV, IQSEC2, SPG7, ITPKA, PRKD1, CXCL12, IQUB, SYNE1, DTX3, HHLA2, MNS1, CLDN8, DNAH12, UGGT1, SH3BP4, ATF7IP, RARA, POLR1C, PITX1, ATP1A4, GLIS2, PXDNL, AFDN, GNGT2, DOK2, ZRSR2, FGFR1, COG4, ERG, CRACR2B, MFSD8, RSRP1, PKN2, TOP6BL, HOATZ, CAND1, FHAD1, DIPK2B, KIAA1549, VWA3A, TMEM67, ZNF493, CFAP206, CD164, OFD1, SFN, CEP162, TOX2, CSH1, AK9, RIC3, CATSPER1, TRNP1, KRTAP2-4

Column: 10020_2019_135_MOESM1_ESM.xlsx-Asthma-COPD-Down-Regulated_DIPs
Caption: (DIPs) to assess disease-disease expression similarity. The results of the three pairwise comparisons revealed 6**1**  Additional file 1. The list of DIPs and shared DEGs among three diseases
Genes (63): CRACR2B, H3C4, HMG20B, FAM89A, CCL13, MCUB, APOC2, HBD, FGF2, GNGT2, CT47A11, FKBP1A, CCR3, BBC3, HPGDS, HIGD1A, HOXD1, CARD16, AMER3, ALG1, ADAM11, H3C10, CBS, ICOSLG, H3C7, GLIS2, CAND1, HK2, HS3ST4, CLIP4, CDA, CD1A, AGPS, HMGA2, CCDC88A, CDH22, CHRDL2, FAM131C, GPSM1, GM2A, AIF1L, CXCL12, EN2, CEACAM4, DOK2, CD1B, TMEM255B, GIGYF2, A1BG, BTN2A1, CLC, CDX1, A4GALT, ARMH3, HRH3, VWA7, APBB2, CLEC4G, CCR10, AGAP2, BCL7B, CMTM1, CATSPER1

Column: 10020_2019_135_MOESM1_ESM.xlsx-Asthma-COPD-Up-Regulated_DIPs
Caption: (DIPs) to assess disease-disease expression similarity. The results of the three pairwise comparisons revealed 6**1**  Additional file 1. The list of DIPs and shared DEGs among three diseases
Genes (157): C22orf23, RSRP1, AGBL2, TOP6BL, BTBD3, CAPN13, FLNB, ZGRF1, FAM81B, DOCK9, BTAF1, ATF7IP, ERICH3, ECT2L, CFAP96, CCDC148, RETREG1, FYB2, C11orf16, GRAMD2B, BICDL2, CFLAR, CAPS2, CYP4F12, CYP2F1, COG4, C6, TEX26, CC2D2A, CLU, ACSBG1, ARMC3, FOXA1, DNAJA4, DMKN, CNTN3, ARHGAP44, GPSM2, CHST9, CCDC181, SPDL1, PRR29, CWH43, EVA1C, CIMIP2B, ENKUR, GGT7, DYNC2H1, DMTF1, DTX3, FOXP2, EFHC1, CLBA1, DRC2, CEP95, CCDC180, SPATA33, ABI2, DNAH12, CFAP157, CGN, BRWD1, CDS1, CYP4X1, DNAH11, EPB41L4B, AKAP11, DZANK1, FANK1, DNER, CRACDL, DLEC1, CFAP91, AK9, CFAP206, ODAD2, CDK20, EZR, AXIN2, CIRBP, CCDC24, DNAH5, GJB7, DNAH6, DNAH7, CD55, ANKUB1, BBOF1, C7orf57, CFAP119, AK8, GOLM1, CYP2J2, FHAD1, ERLN, FILIP1, GOLGA6L10, CCDC17, BCLAF1, FBXO36, GSTA2, CYB561, EMP2, GAPVD1, ATP13A4, C11orf52, AKR1C1, ATR, ANKFN1, EFHC2, CCDC74B, DNALI1, ANK3, ANKK1, ABCA13, GRAMD2A, ARHGAP32, BNIPL, BMS1, ELL3, CLDN8, DDAH1, FBXL13, ENPP5, FOXA2, HSP90AA1, HHLA2, GOLGB1, CETN2, FAM216B, DRC4, CFAP184, DRC1, CSH1, LDLRAD4, FHOD3, BCO2, CORO2B, CYP2B6, CFAP100, HOATZ, ALS2CL, EXPH5, DZIP3, CFAP45, IFT80, CNTNAP3, ARL13B, AKAP9, ARMC2, CCDC170, EFHB, CNGA4, NAXD, CCDC146, ANKRD54, BCAS1

Column: 10020_2019_135_MOESM1_ESM.xlsx-Asthma-IPF-Shared_DEGs
Caption: (DIPs) to assess disease-disease expression similarity. The results of the three pairwise comparisons revealed 6**1**  Additional file 1. The list of DIPs and shared DEGs among three diseases
Genes (579): APLN, CEACAM21, CETN2, SLC25A27, NR5A2, SH3BP4, FAM81B, GRAMD2A, DHH, NALF1, NRG1, DNAH12, GSTA2, DNER, TSHZ2, ADGRB2, IER5L, SH2D1B, SUSD4, CLDN11, SFRP1, ADAMTS16, MLPH, HPGD, LYPD1, MSMB, ESAM, AFDN, UGT2B15, TNFRSF18, MORN1, PPP1R17, PPFIBP1, SLAMF7, ANKRD36, CFAP44, LDB3, MNS1, GOLGB1, SLCO2A1, ANKRD18B, ASTN2, C6, MTHFD1L, SORD, ZSCAN31, ECT2L, CCR10, GRIN2C, ARMC2, ZFAND5, PLVAP, RBP5, MMP11, TRPV6, IL5RA, CFAP119, PPP4R4, RAPH1, GPR12, AK8, TXLNB, ENPP5, CFAP107, OLFML2A, TINAGL1, HCN4, LDLRAD4, CDH26, ETV1, TEK, SRGAP3, ERLN, SHROOM3, HPGDS, AGBL4, ARMH1, CLMB, KCNMA1, TFF3, NOS2, TGM1, BCO2, PABPC1L, ARHGEF28, ITGBL1, C11orf16, SLC27A2, CCDC146, TUBB2B, LAMC3, METRN, COL6A6, UTS2, C7orf57, SLIT1, COL15A1, MYC, FHDC1, CASZ1, THBS1, LDLRAD1, CC2D2A, RBM20, ZNF365, ANKUB1, ZNF404, LMTK1, HNF1A, RHOV, CDS1, ZNF541, MTRR, BEX5, CCDC191, LCN6, FAM221A, ABCA13, CXCL12, DDC, PACRG, NALF2, COL5A2, CFAP43, VWA1, SYT15, CTSG, PTCRA, EVA1C, STRBP, LGALS12, DRC2, CCDC17, STEAP4, CES1, SHISAL1, CEACAM6, HSPA12B, PITX1, TSPAN18, EN2, ENKUR, MUC4, CSGALNACT1, JUND, SLC10A4, CLEC4G, TMEM255B, SYNPO2, S1PR3, IQCH, ARFGEF3, CEP126, KCNJ16, CCDC24, NTRK3, ANKRD37, ELN, LONRF1, SHISA2, CFAP91, MELTF, SAMD4A, SYNDIG1, DENND2A, ZBBX, GPR146, AGBL2, GIMAP6, ARF3, MLF1, OSBPL6, KCTD1, REL, CALML4, MINDY4, SPATA13, CAMK1D, AKAP11, SHE, DKK3, GSG1, ANKFN1, DNAJA4, EPHA10, IP6K3, DRC11, NEURL2, FBLIM1, RAB36, FHAD1, GJA5, OSBPL3, DNAH5, LXN, LUZP2, NCOA7, DPEP2, KCNRG, RASD1, ARMC3, TMC5, EMP2, WNT10A, VSIG1, PHYHIP, KCNJ15, CMTM5, CFAP45, ROR2, ARHGAP31, GP9, ECE2, DRC9, BASP1, CRACDL, SLC47A2, SERTM1, MBP, TRPM6, LIAT1, EML1, FAM216B, TTC16, UTS2R, PI15, CCDC181, FADS3, CXCL2, KDR, TKTL1, SGPP2, TTYH3, BMAL2, HSP90AA1, RSPH1, ODAD2, ROBO4, LILRB3, IL13, CEACAM7, FAM153A, DOCK9, SLC22A16, CACNA2D2, ADIPOQ, CCL13, TCF15, CNTN3, LILRA3, FAM124B, GJB7, EHF, CYP2F1, EFHC1, DNAH7, CFB, FBXL13, CPNE7, RIPPLY3, GJB2, TNFAIP3, MDH1B, ALG1, MYCBPAP, ADCYAP1, EDNRB, DUSP2, PPP1R36, TEX26, ATG9B, ENHO, AQP3, NDRG4, SEMA6B, CACNA1G, SLC4A8, SHC3, ELL3, SIK1, FOXA1, DNAH11, BBOF1, RFX2, PIK3R5, SIRT4, NKX6-2, TRIM2, SLFNL1, TEAD4, CLDN8, CFAP57, APOC2, BPIFA1, CCDC170, PROM1, TTC29, RIBC1, FCRL1, TOX2, HHLA2, KCTD16, CDC42EP2, CD36, SLC44A4, OTULINL, HBD, THY1, OAF, GOLM1, CD93, TMEM229A, THBS2, ADGRV1, MOK, CFAP221, FAM89A, FGF2, VSNL1, CTHRC1, RABL2A, DNAJC5B, KLC3, SPEF2, CLEC10A, EMB, BNIPL, ADM, ATF3, PZP, CPA3, GPR150, AK9, C3orf70, ACSBG1, CARD16, PTGER1, SFN, CHGA, JAK3, DYNLT5, TSGA10, CP, C22orf23, VTCN1, TSPAN6, RAMP3, PCP4, RHEX, LOXL4, FOSL2, NOVA2, WTAP, ESPNL, CAPS2, SPAG17, STK33, ITGA11, CFAP74, CXCL6, STAG3, FKBP1A, SLC23A1, SEC14L3, ACHE, FCRL3, TIE1, KCNN2, KLHDC9, FOXQ1, TNNT3, CR2, SORCS2, MLXIPL, CDH13, STOML3, INTU, DGKZ, IL17D, UHRF1, DOK2, TMEM45A, GJB3, SPAG8, KANK3, DZANK1, RORC, MGAT5B, PCDH7, CCDC74B, PRSS57, AMY1C, BNC1, CT47A11, LTB4R2, CFAP251, SIX4, SACK1F, FHOD3, IQUB, PPP1R9A, TMEM232, PPIL6, MCTP1, VSIG10, CAPN8, FOXL1, IQCK, CNIH3, HIGD1B, DIO2, LNX2, CNTNAP3, LRRIQ3, FANK1, TUBB3, RSPH4A, TEKT1, EFHC2, ERICH3, ST6GALNAC3, C8orf34, COL13A1, GRAMD2B, CSH1, CAPN13, CES4A, EXOC3L1, DRC3, USHBP1, AMPD3, RNF122, ATP13A4, CFAP157, SPATA18, ABCC3, CIMIP2B, DLEC1, CHST9, KRT14, CNGA4, FKBP10, FBXO36, SAA4, MICB, PER2, FOLR3, RYR3, CHRDL2, FZD5, DYNC2H1, ALS2CL, SPAG6, CHL1, TG, SYTL3, EFHB, TSNAXIP1, IRS2, VEGFC, TTC21A, TPSAB1, USP30, CLN8, CCDC148, PRR29, CCDC178, P2RY14, PDLIM4, CFAP206, LYPD5, ADAM28, JAM2, TNC, CFAP184, MS4A2, TNRC18, SEC14L4, WWP2, LRRC17, CFAP96, CYP24A1, RIPOR2, MXRA7, DISP1, TAAR2, HOATZ, MAPK10, ABCG2, DZIP3, ANO1, MDGA1, CFAP100, CCDC66, PDGFB, NRGN, MMP14, CDCA2, CELSR1, PTGFR, CWH43, ALOX15, CFAP70, LBH, MMP19, GPR4, CASKIN2, AK4, BCAS1, OLFM1, ADGRE1, CLIC6, FAM110D, LCN2, ANKK1, EMID1, CLCA2, PNMA8A, SLC22A4, GJA4, TNFAIP1, C7, SLC39A14, BCL6B, PCP4L1, FOXA2, EXOC3L2, NR4A3, VWA5B2, WEE1, CD1A, LOXL2, TUBAL3, FGF7, CYP2J2, ARHGEF4, NME9, SNTN, GLB1L, LRRC15, CBS, DUSP1, NEDD4L, NEK11, DYRK3, DRC1, ADORA1, MUC5B, TEKT3, SCGB3A1, ACOT11, CLDN1, ADAM11, BFSP1, HOXA6, ADGRG2, LTBP1, CREB5, KIF19, MPIG6B, ZNF334, VWA3A, ATF7IP2, GLIS2, S1PR5, TNFRSF6B, GOLGA6L10, LRRIQ1, SYNE1, DNAH6, CCDC180, ZNRF3, ADAMTS14, UBXN10, RCAN1, SLC1A7, CYP4X1, NSUN7, NPHP1

Column: 10020_2019_135_MOESM1_ESM.xlsx-Asthma-IPF-Down-Regulated_DIPs
Caption: (DIPs) to assess disease-disease expression similarity. The results of the three pairwise comparisons revealed 6**1**  Additional file 1. The list of DIPs and shared DEGs among three diseases
Genes (52): RHEX, SACK1F, CDH26, CHGA, NALF2, CD1A, CLEC10A, GPR12, CTSG, ADGRB2, COL15A1, CPA3, FBLIM1, ALG1, CPNE7, CCDC178, NALF1, COL5A2, CLEC4G, BNC1, GRIN2C, CDCA2, FKBP10, CXCL12, CCL13, CCR10, GJB3, CNIH3, FOXL1, ECE2, HCN4, CACNA1G, ADCYAP1, C3orf70, AK4, CLDN1, CTHRC1, HOXA6, HNF1A, GJB2, ALOX15, CSGALNACT1, BMAL2, ADIPOQ, ADAMTS14, EMID1, CR2, CHRDL2, HPGDS, DIO2, ESPNL, CLMB

Column: 10020_2019_135_MOESM1_ESM.xlsx-Asthma-IPF-Up-Regulated_DIPs
Caption: (DIPs) to assess disease-disease expression similarity. The results of the three pairwise comparisons revealed 6**1**  Additional file 1. The list of DIPs and shared DEGs among three diseases
Genes (29): DOCK9, GRAMD2A, CXCL2, CRACDL, ADGRG2, EDNRB, ANKRD18B, EVA1C, DUSP1, CES1, ATP13A4, EMP2, BNIPL, ADGRV1, DUSP2, ALS2CL, ATF3, DYRK3, FHDC1, EXOC3L2, CLN8, FOLR3, RIPOR2, DDC, DNAJC5B, AKAP11, FOXA2, ATG9B, ANKRD37

Column: 10020_2019_135_MOESM1_ESM.xlsx-COPD-IPF-Shared_DEGs
Caption: (DIPs) to assess disease-disease expression similarity. The results of the three pairwise comparisons revealed 6**1**  Additional file 1. The list of DIPs and shared DEGs among three diseases
Genes (1322): PTPRT, CNGA4, EPHB4, UBXN10, CERCAM, SOX2, MTHFD2, CD209, NFIX, SPATA13, ADAMTSL4, ISM1, DZANK1, TUBB8, DQX1, CCL3, EPN3, ENPP5, HCN4, DRC5, NTS, CFAP91, FOXA2, ENKUR, DNAAF6, SEMA6B, QRICH2, ZFR2, RHBDL2, SHANK3, CFAP45, CLMN, SCAI, DLEC1, CLN8, RSPH4A, WNT5B, C2CD4A, CCDC146, DYDC1, E2F2, CDHR3, HBZ, CFAP61, TGFBR3, CXCL17, DAW1, TGFA, DNAAF19, FKBP10, FRAS1, RFX2, MNS1, IQCK, NGEF, SPACA4, CACNG6, CNTNAP3, CFAP73, S100A12, TMEM212, TEKT3, GSTA2, ZMYND10, ZNF365, COL4A4, SPP1, PLG, EPPK1, C1QTNF8, DOK2, LILRB5, CXCL8, MAPK4, MAP3K4, ATXN3, OBSCN, PLEKHG1, ADGRG3, ACTG2, SERTM1, CEP41, TBX3, ASB5, MMP9, MTHFD1L, TUBB3, TMEM61, MATN2, CADM3, MICB, PDZD2, DST, ATP8B4, EVA1C, MUC6, CT47A11, FNDC1, KANK3, MMP25, SLC37A2, SH3GL2, MAP3K8, GYPE, FRMD3, GPR158, OLFML2A, COL28A1, BCAS1, ERN2, CD70, ELL3, VSNL1, SCNN1B, JPH1, KCNK3, SIGLEC5, FOLR2, FAM229B, STOX1, SPA17, VWA3B, FNDC11, TSPO2, HIF1A, GLIS2, NOX4, KCNN3, CFAP90, APOBEC4, LAD1, FHAD1, RSPH14, MYLK3, IGDCC4, GDPD5, ZNF366, ADGRL2, CAV2, DEUP1, PTCRA, ANXA13, ODAD1, COL4A6, DYNC2H1, MS4A15, FCGR2B, MLF1, PPFIBP1, PVALB, DRC7, ERBB3, MESP1, IL1RN, PGM5, CLDN5, SV2B, KPNA7, DNAI7, CCL11, C20orf96, CCDC85A, DYDC2, LHX9, ANKMY1, SMURF1, GOLM1, CFAP58, TNN, ARHGAP29, NME9, GPR84, CCBE1, SNAP25, CSTA, LDB2, LMOD1, CC2D2A, ERICH3, SIRPG, CLEC4D, ARHGEF25, CFAP299, DCSTAMP, TSNAXIP1, ZBBX, SPAG8, DEPP1, L1TD1, RGS9BP, ZNF738, DPP6, TENT5B, LKAAEAR1, C10orf95, MORN5, LDLRAD4, TRIM14, TJP2, LRRN4, FAM47E, KCNA3, ASPNAT, SPEF1, INTU, MYOC, CFAP157, NT5DC2, MMP12, FOXL1, ARVCF, GLT1D1, KLRC3, CCDC81, SPAG6, DYNLRB2, SIGLEC7, TXNL4A, ZC3H7B, SFXN5, GPR162, APOH, NYX, SCGB2A1, CD163L1, PTAFR, CCDC60, PKDCC, PRR29, SLC16A6, HILPDA, SPMIP6, DNAI1, EFCAB12, LRGUK, MMP1, RAB36, RABL2A, PIM2, HHLA2, BAIAP2, OAS1, PRRG3, KLHL32, EFCAB10, CLDN3, LRP3, TCF21, FLT4, PPP1R9A, CBX3, STARD13, ENTREP1, STK33, LIFR, CLTRN, CNN1, CCL8, NTRK3, GPT2, CCR10, IFT56, ZNF474, SLC2A12, TMPRSS7, HS3ST1, TMEM204, ZBP1, SPTAN1, CAVIN2, DACH1, LNX2, GPD1, CFAP210, STEAP1, NELL2, DGAT2, ARAP2, STARD9, LRP4, FBN1, IQGAP3, CRACDL, MYOCD, CDKN2A, SEC14L3, PAPPA, CCNA1, RPGR, HSP90AA1, CCDC17, NBEA, NHS, FANK1, SCEL, SEMA5A, KMO, CYS1, DNAJB13, IQUB, CATSPERD, CFAP54, PRELP, CYP27C1, DOCK9, ZNF404, PFKFB3, WFDC6, CYP1A2, C6, TMEM238, TMSB15A, SLC5A1, CFAP52, COLEC11, SLCO4C1, MUC16, CRIP1, KLHL6, SHROOM3, NTF3, CRISP2, DKK3, OTULINL, RADIL, CCDC24, CRLF1, PRR18, GIMAP6, CST6, PDE4DIP, COL27A1, MCTP1, CA3, MYH11, ANXA3, SCGB1A1, HMGCLL1, DNAI3, IGLL1, NUP62CL, SLAIN1, CFAP251, KRT4, LAMC2, AGRP, TRIM66, LGSN, KANK4, DNAH3, TEX14, SPEF2, CCDC68, CD300LF, LTBP1, HMCN1, ADGRA1, BLNK, CARD16, FABP3, WNK2, WDR86, C22orf15, OSM, LRRN3, VWA2, FAM169A, HOXC6, CTNND2, ANKRD29, KRT13, FCRL5, NKAIN4, SLC4A1, MORN3, MAP3K19, MTTP, EFNB3, DHRS9, HK3, FMO2, LIMS2, PRUNE2, GPM6A, ANO8, TTYH3, JMJD6, ROPN1L, AK7, PPARG, AK9, SRGAP2B, PCDHA12, EAF2, GHRL, FBXO36, PROM1, XAF1, SMAD7, VNN2, CHST1, NOTCH4, FCRL2, FAM81B, CAPN12, MCF2L, NRG4, RAPGEF5, TRIB2, BCHE, DNAH9, VAPA, CCDC170, LIPH, GOLGB1, BTC, CD164L2, ODAD3, SUSD4, TRPC3, CTSW, CCDC34, GDPD3, PKD1, ATP13A4, MIA, FCRL1, CEBPE, SPIRE1, ENTREP2, CCNO, DRC12, HPGDS, FOXJ1, AK4, SLC25A25, TTC21A, AXDND1, SLITRK3, IL6R, C2orf81, SCARA3, FGF14, WNT7A, ARHGEF26, EDA2R, TMC4, HLX, SFN, ADAMTS7, C22orf23, DNAJC5B, CMTM2, ERLN, GJB4, TJP3, FBXO15, AFDN, ARG1, EFHB, TCEA2, HAVCR2, STC2, CCDC160, MSR1, CYP2J2, CHST9, ALAS2, NHLRC4, CCR1, LAMC3, CHGA, EFHC1, DRC1, MOK, PRSS2, BHLHE22, FXYD4, S100A8, PHACTR1, CARD9, FGF12, TM4SF19, ASB9, DRC11, TPPP3, IGFBP6, CXCR5, DNAI4, KIF19, TTLL6, PCDHB9, LAMA3, HMGCS1, CFAP107, FLYWCH1, DZIP3, GATD3, LGR4, FASN, CBLN4, ACCSL, SMR3A, PLAU, MZB1, AHNAK, CAB39L, DNAH12, SLC11A1, MYADM, PLEKHG7, RHOV, GRM8, WDR38, APOBR, LCA5L, PSAPL1, TTLL9, P2RY6, MNDA, FABP6, HBD, NRG3, CFAP53, ST6GALNAC5, TMEM74B, FAM89A, RHPN2, C1orf116, SH3GL3, AJUBA, BCAT1, PRIMA1, SGIP1, NEK10, EFR3B, VSTM2L, CNTN6, SEC14L4, F2R, ALDH3B1, CIMIP6, ZDHHC14, WDR54, SORBS1, IFT81, DNAAF8, DRC10, CFAP44, GJB7, MEX3A, CIMIP2B, DAPL1, ROR1, SUSD2, CHRNA10, ADGRE3, CYP4X1, HOATZ, CCDC33, AGR2, SLC1A3, SLC4A4, CXCL12, HCK, CDH13, S100B, NXF2, HABP2, LRTOMT, PLPPR3, TMEM154, KCNJ5, FGF2, EBPL, WWP2, CAPS2, CIT, CFAP300, NTN1, ZNF521, SPAG17, PTPRC, CFAP74, OLR1, APCDD1, DNM3, FPR1, LRRC10B, DRC9, CSH1, CATIP, ZNF441, GPM6B, INSL3, CFAP57, EFHC2, CDHR4, CFHR3, WNT7B, NEBL, SNAI3, MEX3B, HMGB3, TPM3, ELF5, ANKRD36, CFAP20DC, PTPN21, AK8, ATP1A2, AKAP14, SLC22A4, CLEC14A, FLACC1, KLHL13, ZNRF3, CFAP126, CNTN3, ARHGEF4, SCN7A, RNF207, GK, C1orf87, DPCD, MDH1B, OSCP1, CYTL1, DNAJA4, EFCAB6, LAMA4, PPP1R42, AFAP1L1, HYDIN, KALRN, SLC2A14, LILRA5, ZFP14, FAM177B, FOXA1, EDN1, CYP2F1, PLPP2, GOLGA6L10, NMNAT2, ADGRD1, CFTR, CFAP77, WBP11, FRMPD2, SLC17A9, SSTR1, KRT81, LILRB4, NCAM1, DPH3, MEIG1, KLHDC7B, RGS22, TMEM190, HBM, BBOX1, SERPINA1, BMP7, RAB17, COL10A1, RIBC2, INAVA, ITGA10, BEST4, HSD17B13, DKK2, DNAH7, S100A9, HNF1A, OVOL2, DYNLT4, SRMS, OSBPL3, DCDC2B, SERPINA3, MXD1, IRAK2, SPATA4, C6orf118, CRTAM, TSPAN6, EFCC1, ATF3, CITED4, CFAP96, PTPN14, RET, CLDN8, SLC6A16, KIF26B, KCNMB4, KIAA1217, TEKT2, AOAH, CEP85L, CAPN6, SOX13, MTCL3, C7orf57, ZSCAN31, AFF1, FCN1, B9D1, KIF24, ECT2L, LRP11, ETV5, NEDD9, PPIL6, DNAH5, DNAAF3, AGBL2, CFAP100, ARMC2, ARID5A, FOXB1, GRIA1, DOC2A, GALNT14, TNNC1, SOWAHA, CSF3R, ADARB2, DOK6, SCN1A, GJB3, DES, SERPIND1, ITGAX, MAT1A, DCDC1, SNCAIP, ASPN, ATG4B, TRPV6, CFAP263, ARMC3, RSPH1, ST6GALNAC3, RIIAD1, DSCAML1, MARCHF10, BBOF1, PFN2, CYP4Z1, DNAAF4, BFSP1, FAM216B, SESTD1, TINAGL1, CYP3A5, CCL13, PARD6B, SLITRK6, HBQ1, FOXQ1, EN2, CYP2A13, CFAP47, SYNDIG1, KCTD1, CIMIP1, NRG2, HIF3A, TUFT1, DEFB4A, FXYD3, MAP1A, THSD1, SANBR, CD79A, KCP, SLC51A, NDRG4, TBC1D3, PGAP1, CD69, S100P, SEMA3E, EMP2, CSGALNACT1, MSMO1, CHST8, CFAP141, NWD1, AFF3, MXI1, ITGB4, GPC3, ICOS, PLBD1, CD300C, GPRC5A, TSGA10, SYNPO2, SPOCK3, BCL2A1, KCNMA1, ITLN2, SIX1, PLEKHS1, STRBP, CTNNAL1, CD1A, ACP7, PIH1D2, CHI3L1, VSIG2, CNKSR3, PPARGC1A, GAS2L2, HAMP, CARD14, TSPAN32, PALD1, ABL2, CDCA7, STOML3, BCO2, ITGB2, FIBIN, CAV1, CRISPLD1, STK17B, TRPC6, CLIC5, SLC44A4, CEMIP, MYO5B, SCIMP, BAIAP3, SHANK2, CCL14, AHNAK2, EPB41L5, SAXO4, RAB42, MAK, GRIN2A, SPAG16, TMEM232, UCHL1, CNST, MPP3, SPATA17, MAP6, SPATS1, TEX26, MPO, LRRC43, DRC3, RBP4, PITX1, FCMR, PLAUR, CEP126, PRAM1, PCDH20, OXTR, LRRC71, NAMPT, PPARGC1B, ITGB1BP2, LILRA4, FOLH1, QKI, ODAD4, CTTNBP2NL, GLI2, RORA, FAM161A, NME5, HTR2B, HES2, TMEM132C, CCDC30, HTR2A, SYTL3, PLEKHG6, C1orf115, TARP, SH3BP4, QPCT, AKR1C4, FCRLB, IFIT2, TMEM52, CCDC157, ALOX5AP, KIF21A, STX19, MFSD2A, NFE2, SLC23A1, CFAP184, CFAP119, CFAP70, INHBA, PPIH, TCHH, NEDD4L, GREM1, DNAI2, TMEM231, PCSK9, RBPJL, AGTR1, KLHDC9, JSRP1, VSIG8, FHOD3, PNPLA6, S100A2, TRIM58, KDR, CYP1B1, PALM2AKAP2, GPAT2, TSPAN19, CCDC181, CCDC78, SERPINI2, LRRC73, TMIGD2, SORCS2, CCDC148, APOBEC3A, CBS, SCTR, TMEM139, CNTNAP3B, TSPAN11, CD300A, ALG1, SYNJ2, MORN1, KCNMB2, H4C5, AKAP11, OSCAR, PTPRB, ADGRB3, TTC16, CFAP276, MS4A8, CDO1, FRY, IGSF10, ALOX15, VTCN1, SPOCD1, FGF7, MYRF, IQCH, LYNX1, HPN, CENPW, DNAH1, SIX4, CADM1, FN1, CHST6, MINDY4, LEPR, ARHGEF10, SNX10, GREM2, APOC2, BNIPL, YTHDF1, IGFBP3, CLXN, TRIP13, LRRIQ1, CYP2A7, LRRC18, F13A1, RAB11FIP1, TNFSF13B, RIMS1, TNRC18, ADGB, CHRDL2, CCL3L3, MORN2, COL7A1, KLK13, KLK1, RADX, RUNX1, ZFTA, CCDC191, ANGPTL1, PLLP, CFAP95, COX11, DENND2A, B3GALNT1, ECM2, FREM3, ANO1, RETN, HUWE1, NRK, ODAD2, ADD1, SORD, LILRB3, NTNG1, CAPS, POU2AF3, TMEM255B, UTRN, PPP1R14A, BIRC7, CCDC40, NDEL1, SRGAP3, LRATD1, LMO7, HAPLN1, CFAP161, ATP12A, CCDC74B, PACRG, CWH43, GABRB2, GPIHBP1, CXCL3, MB, CLEC12A, KCNRG, BTNL9, KRT8, HS3ST6, COX20, ANKUB1, IHH, PCP4, ZFAND5, KL, GOLIM4, ASPG, TPSD1, EIF3C, REEP2, CDS1, PEG10, RBM20, FABP4, ARHGEF28, TTLL10, CLEC4G, ENC1, DRC2, LRRC23, PIERCE1, MBTD1, MROH9, VAT1L, NRG1, ADTRP, IYD, CEP83, SEC24A, CFH, TOP1, RGL4, TSPAN13, CFAP144, FZD8, ANKFN1, ARMH4, NLRC4, AJAP1, RAPH1, SPACA9, TNFRSF10C, ELN, COMP, HOXA6, LRRC34, SCAMP5, SPRR3, TTC29, TEKT1, RIBC1, LRRC56, NLRP12, SLC2A3, VEGFA, CFAP43, FBXL13, SFTPA2, ALDH1L1, VWCE, ABCC3, LRRC25, DNAH11, CIBAR2, DPT, DLK2, TOX2, LRRC46, ARHGAP39, CACNA2D3, AGER, P2RY1, CXCL5, ANKK1, C11orf16, NEXN, TUSC1, PZP, ATOH8, TCAP, DNAH10, C10orf67, ADGRB2, TSPAN8, KIAA0408, DNAH2, VSIG10, MXD4, SERPINB5, SPTBN1, RSPH10B, LRRC49, MOGAT1, TMEM130, SP9, AKR1B10, MYCBPAP, LXN, PDK1, PRMT8, CXCR2, PPP1R36, FAM167A, ACOT4, TRIM2, DCDC2, OPN3, GRAMD2B, CHI3L2, ACSBG1, MYO1A, ITGAL, DNAAF1, SYNE1, SEMA6A, IL13RA2, UNC13B, DNAAF11, CSF2RA, TIE1, FKBP1A, SLC16A12, FBXW9, PNMT, IQSEC3, PROK2, ALDH3A1, STPG3, COL4A3, CYP1A1, ACTA1, OSBPL6, FFAR4, TLR8, PLA2G7, KIF6, RPGRIP1L, SAMD4A, RIPOR2, CSF1, ABCA13, NNMT, PENK, IFT38, JCAD, MAPK10, SIRPB1, HR, KLC3, RSPH9, RORC, SNTN, ZNF577, CABCOCO1, SLC27A2, ERICH5, KCNC3, PRSS21, MYZAP, TSPAN1, PRSS12, INMT, B4GALNT4, ABLIM1, ADGRF1, FGA, PNOC, C2orf72, ABI3BP, PDE1C, CLDN18, CCDC180, SYNPO2L, NOVA1, MYOF, ZMYND12, C1QTNF7, WFIKKN2, DNAH6, SIGLEC11, DSP, CCDC39, SLC47A1, NR4A1, LIMCH1, TSC22D3, IL1B, CCDC190, CAPN13, EDA, NCKAP5, ADAMTSL3, CAPSL, PIK3R5, SAXO2, CFAP65, SOSTDC1, RNASE6, CIMAP3, SYT13, RPN2, MUC4, WASHC2C, SECTM1, ALS2CL, HVCN1, NEO1, VWA3A, ROPN1, SPINK5, SULT2B1, GPRIN2, DAPK2, SAMSN1, TET1, RGS7BP, HKDC1, TRIM29, LDLRAD1, NKD1, PDGFA, GPR34, EVA1A, XKR6, CLGN, HCAR3, PRRT3, CXXC4, VPREB3, USP53, ADAM11, CFAP46, AGTR2, EML1, KATNAL2, DNASE1L3, PLEKHM1, DNASE2B, KRT5, NEK11, IL22RA1, GGT6, RASIP1, GRAMD2A, LRRN2, ARHGEF2, SLC25A45, CETN2, RXFP1, CYP3A7, TCIM, ZNF503, SOX9, TGFBR2, CATSPERB, RAPGEF4, DNER, CCDC13, CCNE1, KCNN4, SRD5A2, PAG1, BMP6, WIPF1, TBX4, ODF2L, HOXB5, MDGA1, LILRA2, CFAP206, GPR135, IL1A, CDKN1B, LTB, SLC1A1, NPHP1, NCF1, SLC2A5, GLB1L2, DERL3

Column: 10020_2019_135_MOESM1_ESM.xlsx-COPD-IPF-Down-Regulated_DIPs
Caption: (DIPs) to assess disease-disease expression similarity. The results of the three pairwise comparisons revealed 6**1**  Additional file 1. The list of DIPs and shared DEGs among three diseases
Genes (36): CEBPE, STPG3, LKAAEAR1, CD79A, CD163L1, CCL11, ANKRD36, CERCAM, CCL8, CD209, CDCA7, CBX3, CD70, CCDC78, ATP8B4, CCR1, CENPW, CCNE1, C2CD4A, BCAT1, GATD3, ABCC3, AKR1B10, BHLHE22, CCL13, CD1A, ALG1, CARD14, CFAP107, CA3, CCR10, ANO8, BLNK, CBLN4, CDKN2A, ALDH3A1

Column: 10020_2019_135_MOESM1_ESM.xlsx-COPD-IPF-Up-Regulated_DIPs
Caption: (DIPs) to assess disease-disease expression similarity. The results of the three pairwise comparisons revealed 6**1**  Additional file 1. The list of DIPs and shared DEGs among three diseases
Genes (64): ADAMTSL3, BTNL9, ASB9, CAV1, ATXN3, ABI3BP, MYRF, ADGRB3, ABLIM1, CEP85L, CADM1, CACNA2D3, AJAP1, CAB39L, AGTR1, ASPG, BAIAP2, ATP13A4, BNIPL, EFCC1, AHNAK, AFF1, CDKN1B, ADAMTS7, ARAP2, AGER, C10orf67, CCBE1, ANO1, C1orf116, ALS2CL, CCDC85A, ARHGEF4, EVA1C, BMP6, MTCL3, C1QTNF7, ANXA3, C2orf72, ACTA1, CDH13, ABL2, TMEM74B, AKAP11, ARHGAP29, ARHGEF2, BFSP1, ALDH3B1, PALM2AKAP2, B3GALNT1, AFAP1L1, ZFTA, CAV2, CRACDL, AFF3, ATOH8, ADD1, ANKRD29, CDO1, ARHGEF26, ARHGEF10, ADARB2, AJUBA, C1orf115

Column: 10020_2019_135_MOESM1_ESM.xlsx-Asthma-COPD-IPF-Shared_DEGs
Caption: (DIPs) to assess disease-disease expression similarity. The results of the three pairwise comparisons revealed 6**1**  Additional file 1. The list of DIPs and shared DEGs among three diseases
Genes (290): CFAP70, ENPP5, PACRG, CYP2J2, FAM89A, VWA3A, DRC9, CCDC181, GRAMD2B, DNAJA4, SLC27A2, STOML3, ZBBX, TUBB3, SRGAP3, FAM81B, CRACDL, AK4, ZFAND5, SUSD4, CFAP157, SYNDIG1, SLC23A1, DNAH6, GLIS2, SPAG8, OSBPL3, CD1A, CHGA, OSBPL6, SIX4, RABL2A, OTULINL, HCN4, CFAP57, SORD, CHRDL2, RAPH1, SLC44A4, CFAP74, ZNF365, IQCK, SEMA6B, CT47A11, CFAP107, AFDN, WWP2, C6, TTC16, NTRK3, KANK3, TRIM2, LAMC3, TOX2, ADGRB2, ZSCAN31, TNRC18, RSPH1, VTCN1, HNF1A, KLC3, CYP4X1, PIK3R5, FHAD1, MAPK10, DOK2, CFAP251, LDLRAD1, FOXA2, CFAP96, DNAH5, BCAS1, CAPN13, ACSBG1, ABCC3, CSGALNACT1, LNX2, MLF1, CDS1, NDRG4, RFX2, TTC29, SLC22A4, DLEC1, FBXL13, SPAG6, DNAJC5B, MDH1B, FANK1, EML1, NEK11, SYNPO2, CLEC4G, RBM20, SH3BP4, KIF19, PPIL6, ENKUR, TSGA10, LILRB3, CFAP119, ANKFN1, GJB7, ERLN, SNTN, CCDC74B, CLDN8, DRC1, CCDC146, GOLM1, TEKT1, INTU, SHROOM3, LRRIQ1, PPP1R9A, PZP, CFAP44, HOXA6, KCNMA1, ELL3, RAB36, BBOF1, KCTD1, CCDC180, FHOD3, DZIP3, ELN, CFAP100, HOATZ, CDH13, CCR10, MYCBPAP, FKBP1A, CCDC191, CSH1, LTBP1, VSNL1, CEP126, SPEF2, CCDC148, ALOX15, DKK3, NME9, MTHFD1L, CWH43, ERICH3, MICB, ARHGEF4, ARMC3, DNAH11, RIPOR2, FCRL1, CXCL12, C22orf23, BNIPL, CNGA4, ECT2L, SEC14L3, APOC2, CNTNAP3, BCO2, DOCK9, CLN8, ABCA13, PROM1, GJB3, FKBP10, ALS2CL, SAMD4A, ANKUB1, CCDC17, SORCS2, TINAGL1, ATF3, EMP2, ARHGEF28, TMEM232, TRPV6, PCP4, ANKRD36, TEX26, UBXN10, HPGDS, C11orf16, CFAP43, PITX1, GIMAP6, TEKT3, DZANK1, MDGA1, KCNRG, DRC2, DYNC2H1, IQUB, NRG1, CAPS2, EFHC1, HSP90AA1, EFHC2, AGBL2, KLHDC9, PPFIBP1, RIBC1, FOXQ1, CFAP91, CIMIP2B, CFAP45, CYP2F1, ODAD2, RHOV, TMEM255B, STRBP, PRR29, ZNF404, PPP1R36, LDLRAD4, SEC14L4, GSTA2, TTYH3, PTCRA, ARMC2, RSPH4A, ADAM11, EFHB, RORC, SYNE1, MUC4, FOXA1, AK8, ST6GALNAC3, SERTM1, ALG1, FGF7, CHST9, KDR, CNTN3, MOK, ATP13A4, HHLA2, CFAP184, DNAH7, MNS1, AK9, NPHP1, DNER, SPATA13, SPAG17, ZNRF3, OLFML2A, AKAP11, STK33, TSPAN6, EN2, GOLGB1, CARD16, FAM216B, SFN, FOXL1, CCL13, MORN1, TIE1, IQCH, VSIG10, SYTL3, MCTP1, LXN, EVA1C, NEDD4L, DRC11, CCDC24, ANKK1, FBXO36, DRC3, TTC21A, CETN2, CBS, ANO1, BFSP1, CFAP206, DNAH12, TSNAXIP1, CC2D2A, C7orf57, FGF2, CCDC170, GRAMD2A, HBD, MINDY4, GOLGA6L10, DENND2A

Column: 10020_2019_135_MOESM10_ESM.xlsx-Asthma_Drug-Target-Target
Caption: COPD, and IPF candidate drug-target networks were 335, 285, and 192, as well as 114,**10**  Additional file 10:. The list of candidate disease-specific drug-target interactions
Genes (114): KCNJ1, ESR1, PSMC5, MSH3, PSMD8, CYP2A6, ADRA2C, VHL, PDCD4, TGM2, KMT2D, IL18, NCOA1, BCL2, GNAS, ADRA1D, SMN1, SLC6A2, FUS, BCL2L1, FPGS, HRH1, MYOD1, DALRD3, LIG1, CCND3, KCNA1, NF1, HTR1F, HTT, RPS19, NDUFA11, PARP3, HAS3, CACNA1I, GFAP, THRSP, MAPK1, TPO, TAF1, RPL3, FIP1L1, PNP, TUBE1, HTR1E, GPT, TUBA1C, POLE4, TBXA2R, FANCC, NTRK2, PSMD13, CLCN6, ME3, TGFB1, HSD3B1, DDR2, IL1R2, DDX43, ADRA2B, ATRX, CBLB, NTRK1, HYAL2, FOLR1, SSTR5, SP3, CDK12, ITGA2B, CYP11A1, ANXA5, TNFRSF1A, TNF, GRK5, NDUFAF2, PSMB2, NPPC, ATM, SLC22A7, SCNN1G, RARB, PTGIR, LPAR3, DPYD, IL1R1, ETS2, HES1, WRAP53, LYN, HSPA8, ENOSF1, PML, PSMC1, TUBA4A, MAPK13, RARG, TUBA1A, SRI, XBP1, IMPDH2, DCP1B, SMARCA4, SLC29A2, CHD1, STK4, TYMP, STK11, PPARD, BAP1, PSMC3IP, NR3C1, PAPOLA, CREBBP, PSMC6

Column: 10020_2019_135_MOESM10_ESM.xlsx-COPD_Drug-Target-Target
Caption: COPD, and IPF candidate drug-target networks were 335, 285, and 192, as well as 114,**10**  Additional file 10:. The list of candidate disease-specific drug-target interactions
Genes (100): ABCC10, DAPK1, CALCR, AR, SLC6A12, BTK, GALC, SOAT1, ABCC6, ABCC5, VIP, HDAC7, CTSD, UPP1, CACNA1D, TPCN1, PDGFC, ASGR1, EPHA8, IL11RA, AHR, SDS, NDUFA6, GUCY1A1, GPR119, PTCH1, F10, HCAR2, PTK2B, AQP9, FGF3, C1QB, ATP7B, IKBKB, STAG2, CD14, LIPA, SOD2, KRT19, CTNNB1, FCGR2C, PHEX, FGFR2, HGF, G6PD, SLC10A2, CEL, ISG15, PTPRF, DDR1, NQO1, SYK, LIMK1, C1QA, ALPL, ZEB1, SHMT1, TLR4, FLT1, IDH1, EIF4EBP1, HCRTR1, DNMT1, INSR, CYP17A1, NT5E, KMT2A, NOTCH1, TUBD1, MDK, CTSC, KCNMB1, APOE, APP, ALOX5, IL5, FAS, MT-ND3, COLEC10, HMOX1, AVPR2, GNRH1, NOS1AP, COL4A5, PGR, FGR, C1QC, EDNRA, BCR, FCGR2A, BCOR, APC, ATP7A, ICAM3, CACNB2, ACKR3, MAPK11, BLM, PAEP, DPYS
